Gene lists read by software from the paper's tables and supplementary files (Rummagene). Names were converted to human gene symbols, whatever the organism studied; row order is not kept.

Genes (8): FH HK1 LDHA LDHB MTOR PGK1 PKM SDHD
Column: 12013_2025_1714_MOESM1_ESM.docx-0-Gene

Paper: PMC12414083
